Gene lists read by software from the paper's tables and supplementary files (Rummagene). Names were converted to human gene symbols, whatever the organism studied; row order is not kept.

Genes (2077): A2ML1, A4GALT, A4GNT, AAAS, AARS2, AARSD1, AASDH, ABCA10, ABCA13, ABCA2, ABCA3, ABCA7, ABCC11, ABCC4, ABCC5, ABCC6, ABCD4, ABHD1, ABHD10, ABHD17A, ABRA, ACACA, ACACB, ACADS, ACAN, ACAT2, ACER1, ACIN1, ACO2, ACOT4, ACP2, ACSF3, ACTL7A, ACTL7B, ACTL8, ACTMAP, ACTN1, ACVR1, ADA2, ADAM11, ADAM15, ADAM21, ADAMTS10, ADAMTS13, ADAMTS17, ADAMTS2, ADAMTS4, ADAMTS7, ADAMTS8, ADAMTSL3, ADARB1, ADARB2, ADCK5, ADCY10, ADCY7, ADCY9, ADGRA1, ADGRB1, ADGRB2, ADGRD1, ADGRE1, ADGRF3, ADGRG1, ADGRG4, ADGRG5, ADGRV1, ADNP2, ADRB2, AEBP1, AEN, AFP, AGAP2, AGMAT, AGPAT5, AGT, AHDC1, AHNAK2, AHSG, AIF1L, AJAP1, AKAP12, AKAP13, AKAP5, AKAP6, AKNA, AKR1C3, ALDH16A1, ALDH1B1, ALDH3A1, ALDH3B2, ALDH4A1, ALG1, ALMS1, ALOX15B, ALPK2, ALPP, AMACR, AMPD2, AMZ1, ANAPC2, ANGEL2, ANK2, ANKK1, ANKLE1, ANKLE2, ANKMY1, ANKRD12, ANKRD27, ANKRD30B, ANKRD31, ANKRD33, ANKRD35, ANKRD52, ANKRD53, ANKRD6, ANKRD62, ANKS1B, ANLN, ANO1, ANO7, ANO9, ANXA9, APBA3, APC, APIP, APLNR, APOBEC1, APOBR, APOC3, APOL1, APOL5, AQP7, ARAP1, ARAP3, ARC, ARFGAP2, ARFGAP3, ARFIP2, ARFRP1, ARHGAP23, ARHGAP24, ARHGAP25, ARHGAP26, ARHGAP30, ARHGAP39, ARHGEF10L, ARHGEF11, ARHGEF15, ARHGEF16, ARHGEF19, ARHGEF26, ARHGEF3, ARHGEF37, ARID3B, ARL14, ARMCX3, ARPC1B, ARSD, ARSL, ART5, ARVCF, ASAP2, ASB6, ASNSD1, ASPRV1, ASTL, ASTN1, ATF5, ATF7IP, ATF7IP2, ATG2A, ATG2B, ATMIN, ATOH1, ATP12A, ATP13A2, ATP1A4, ATP2A3, ATP2B1, ATP2B3, ATP2C2, ATP6V0A2, ATP7B, ATP8B2, ATXN1L, AVPI1, AVPR1A, AXIN1, AXL, B3GNT4, B3GNT8, B4GALNT2, B4GALNT4, BABAM1, BAG3, BANP, BBOF1, BBS2, BCAM, BCKDHA, BCL11A, BCL2A1, BCL2L15, BCOR, BCR, BDP1, BEGAIN, BEND5, BEST1, BGN, BHLHE40, BIRC5, BLK, BLNK, BLVRB, BMP2, BOC, BPI, BPIFB4, BRCA2, BRDT, BRICD5, BSG, BSND, BST2, BTBD8, BUB1B, C10orf67, C10orf71, C11orf42, C11orf68, C16orf46, C17orf58, C19orf73, C1GALT1C1, C1QA, C21orf58, C3, C3orf18, C4orf33, C4orf50, C5AR1, C6orf141, C8orf48, CA14, CABLES2, CABYR, CACNA1A, CACNA1B, CACNA1C, CACNA1G, CACNA1H, CACNB3, CADM3, CALML5, CAMK2B, CAMK4, CAMKK2, CAMTA1, CAND2, CAPN15, CARD10, CARD9, CASKIN2, CASP10, CASQ2, CASZ1, CATSPER1, CBR1, CBR3, CBX8, CCDC107, CCDC110, CCDC136, CCDC154, CCDC157, CCDC170, CCDC18, CCDC183, CCDC30, CCDC40, CCDC51, CCDC57, CCDC61, CCDC63, CCDC66, CCDC86, CCDC9, CCDC91, CCKAR, CCL25, CCM2, CCNT2, CCP110, CCT5, CCT6B, CCT8L2, CD151, CD2, CD27, CD276, CD300E, CD300LG, CD33, CD34, CD4, CD82, CD8B, CD93, CDC123, CDC27, CDC42BPG, CDC42EP1, CDC5L, CDCP1, CDCP2, CDH11, CDH23, CDH24, CDH3, CDH6, CDHR2, CDHR4, CDHR5, CDK12, CDK13, CDK5RAP1, CDT1, CEACAM18, CELF4, CELSR2, CEMIP, CENPF, CEP126, CEP128, CEP164, CEP250, CEP295, CEP350, CEP55, CEP72, CEP85, CERCAM, CERS3, CFAP157, CFAP46, CFAP69, CFHR3, CFI, CFTR, CGNL1, CHAT, CHCHD10, CHD1, CHGA, CHID1, CHPF, CHTF18, CIBAR2, CIDEA, CIITA, CIMIP2C, CIMIP6, CINP, CITED1, CKAP2, CKB, CLCN7, CLDN10, CLDN24, CLDN7, CLEC1A, CLEC3B, CLPTM1, CMKLR2, CNNM1, CNNM2, CNOT6, CNPPD1, CNR2, CNTLN, COL17A1, COL18A1, COL20A1, COL24A1, COL27A1, COL2A1, COL4A2, COL5A3, COL6A2, COL6A5, COL7A1, COL9A3, COLEC12, COMT, COPS7A, CORT, CPAMD8, CPEB3, CPOX, CPPED1, CPSF4, CPXCR1, CPXM2, CRACD, CRB2, CRB3, CRNKL1, CROCC, CRY2, CRYBB3, CRYBG3, CRYGB, CRYGD, CSF1, CSF3, CSNK1A1L, CSPG4, CSRNP1, CST2, CSTPP1, CTBP2, CTC1, CTDP1, CTSB, CTSH, CTU2, CUEDC1, CUL9, CUX1, CUX2, CWH43, CXCL16, CXXC1, CXorf58, CYBRD1, CYFIP1, CYP1A2, CYP20A1, CYP2A6, CYP2A7, CYP2D6, CYP2D7, CYP2J2, CYSLTR1, CYTH3, DAAM1, DACT2, DAG1, DAW1, DBI, DBN1, DCANP1, DCHS2, DCPS, DCSTAMP, DDI1, DDX51, DDX53, DDX56, DDX60L, DEF6, DENND2B, DENND4C, DEPDC5, DEPTOR, DFFB, DGCR6, DGCR6L, DGKE, DGLUCY, DHCR7, DHX37, DHX57, DIDO1, DIP2C, DLC1, DLG5, DLK1, DLX2, DMAC2, DMGDH, DMKN, DMRTB1, DMXL2, DNAAF2, DNAAF5, DNAH11, DNAH12, DNAH14, DNAH17, DNAH2, DNAH3, DNAH9, DNAI2, DNAI7, DNAJA1, DNAJB5, DNAJC11, DNAJC25, DNAJC30, DNAJC6, DNHD1, DNM1, DNMT1, DNPEP, DOCK1, DOCK5, DOK3, DOP1B, DPYSL4, DRC2, DRC4, DRC7, DRD3, DSG4, DSP, DSPP, DST, DTL, DTX3L, DUSP5, DUSP6, DYNC2H1, DYNC2I2, DYSF, EARS2, EBF2, EBLN2, ECE2, ECHDC3, EDA2R, EDAR, EDDM3A, EDN1, EEF1D, EEIG1, EFCAB13, EFCC1, EFEMP2, EFR3B, EHBP1L1, EHD1, EIF3G, EIF4G1, EIF5B, ELF3, ELFN2, ELSPBP1, EMILIN2, EN2, ENOSF1, ENPP3, ENPP7, ENTREP2, EP400, EPB41L1, EPB41L4B, EPCAM, EPHA1, EPHA10, EPHA2, EPHB2, EPHB4, EPN3, EPPK1, ERCC5, ERI2, ESPL1, ETAA1, ETFB, ETV7, EVC, EVPL, EXD1, EXO1, EXOC3, EXOC4, EXOSC2, EXOSC8, F2, F2RL1, FA2H, FAAP100, FAH, FAM131C, FAM13B, FAM149A, FAM151A, FAM161B, FAM167A, FAM170B, FAM180B, FAM181A, FAM186B, FAM187B, FAM193B, FANCE, FANCI, FASN, FASTKD5, FAT2, FAT3, FAT4, FBLIM1, FBLN2, FBN3, FBRSL1, FBXO16, FBXO25, FCAR, FCGBP, FCHSD1, FCMR, FCRLA, FCRLB, FERMT1, FES, FETUB, FGF21, FGFBP2, FGFR3, FHAD1, FHOD3, FIRRM, FLRT1, FLT3LG, FLYWCH1, FMN2, FNDC1, FNDC11, FNDC8, FOXA1, FOXD4, FREM2, FREM3, FRMD1, FRRS1, FRS2, FSIP2, FURIN, FUT3, FZD5, GAA, GAB4, GABRD, GAK, GAL3ST3, GALNT18, GALNT8, GALNT9, GALR1, GAREM2, GARIN1A, GARIN4, GARIN5B, GARRE1, GASK1A, GATA2, GATA5, GATD1, GATD3, GBF1, GBX1, GCN1, GDF15, GDPD5, GEMIN5, GFER, GFM1, GGA2, GIGYF1, GIMAP2, GJA3, GJB7, GJD2, GLB1, GLI1, GLRA2, GLYR1, GMPPA, GNAS, GNB1L, GNG11, GNG8, GNLY, GOLGA5, GOT2, GP1BA, GP6, GPATCH1, GPC1, GPER1, GPLD1, GPNMB, GPR101, GPR108, GPR142, GPR146, GPR148, GPR149, GPR153, GPR156, GPR162, GPR173, GPR19, GPR37, GPR55, GPRIN2, GPS1, GPSM1, GRAMD4, GREB1, GREB1L, GRIK4, GRIN1, GRIN3B, GRK4, GRM3, GRM6, GRM7, GRWD1, GSX2, GTF2IRD1, GTPBP3, GUCA1B, GUCY1A1, GUCY2D, GYG2, GZMA, H6PD, HABP2, HAGH, HAP1, HAPLN3, HAPLN4, HCFC1, HCN4, HDAC10, HEATR1, HECW1, HELB, HEXA, HHAT, HHATL, HIBCH, HIF3A, HINFP, HIVEP3, HK1, HLA-B, HLA-DQB1, HMBS, HMGN4, HMMR, HNRNPF, HOXA7, HOXA9, HOXB3, HOXC10, HOXD12, HPS1, HRH1, HS3ST1, HS3ST6, HSBP1L1, HSP90AB1, HSPB3, HSPB7, HSPG2, HTR1A, HTT, HYAL2, HYKK, IBTK, ICAM1, ICAM3, ICE1, ICOSLG, IDI2, IFIT2, IFNK, IFNL2, IFT54, IGDCC4, IGFBP2, IGSF1, IGSF10, IGSF5, IHO1, IKBKE, IL10RA, IL16, IL17RE, IL1RN, IL4R, ING1, INMT, INPP5A, INPP5E, INS-IGF2, INSL4, INSYN1, INTS1, INTS6L, INTS9, INVS, IPO7, IQCN, IQGAP2, IQGAP3, IRAG1, IRAK1, IRAK4, IRF1, IRF7, ISG15, ISL1, ITGA11, ITGA4, ITGA9, ITGAX, ITIH5, ITM2C, ITPRID1, ITPRIPL1, IYD, IZUMO2, JADE2, JAG1, JARID2, JMJD7-PLA2G4B, KANK1, KANK4, KAT8, KATNAL2, KATNB1, KATNIP, KCNE4, KCNF1, KCNG1, KCNG4, KCNJ12, KCNJ2, KCNK10, KCNN3, KCNV2, KDELR2, KDM2B, KDM4B, KDM5B, KEAP1, KHDC3L, KIAA0586, KIAA1328, KIAA1586, KIAA1755, KIF19, KIF1A, KIF25, KIF26A, KIF2C, KIF3C, KIF7, KLC2, KLF17, KLHDC7A, KLHL17, KLHL25, KLHL30, KLHL33, KLHL40, KLHL7, KLK14, KLK4, KLK9, KNL1, KPNA7, KRABD3, KREMEN1, KRI1, KRT37, KRT38, KRT5, KRT71, KRT77, KRTAP1-4, KRTAP24-1, KRTAP5-10, KRTAP5-4, KRTAP9-1, KSR2, KXD1, KY, KYNU, L1TD1, L3MBTL3, LAD1, LAMA2, LAMA3, LAMA5, LAMB2, LAMB4, LAMC3, LAMP5, LAMTOR5, LARGE1, LARP6, LATS2, LBX2, LCN12, LCN15, LCN8, LCT, LDLR, LDLRAP1, LEPROTL1, LGI2, LGI4, LGMN, LGR6, LHB, LHPP, LIAT1, LILRA4, LIMD1, LIMK2, LINS1, LMAN1L, LMBR1, LMF1, LMF2, LMO2, LMO7, LMTK1, LMTK2, LMX1B, LOXL2, LPAR2, LRFN2, LRG1, LRP1, LRP2, LRP3, LRP5, LRRC27, LRRC43, LRRC46, LRRC52, LRRC56, LRRIQ4, LRRK1, LRRN1, LRRN2, LRRN4, LRTM3, LSG1, LSM3, LSP1, LSR, LTBP4, LTF, LTK, LY6D, LYNX1, LYPD4, LYPD5, MAB21L4, MACF1, MAF1, MAGEA10, MAGEC3, MAMDC4, MAML2, MAML3, MAMLD1, MAMSTR, MAN1A1, MAN2B2, MAP10, MAP1A, MAP1B, MAP1LC3B2, MAP2K2, MAP3K19, MAP3K4, MAPK11, MAPK15, MAPK8IP3, MAPKBP1, MARCHF2, MARCHF4, MARCHF7, MAST3, MAT1A, MATCAP1, MB21D2, MBD3L1, MBOAT1, MBTPS1, MC1R, MCC, MCM3AP, MCM5, MCMBP, MCOLN2, MDGA1, MDN1, MED12, MED9, MEFV, MEGF11, MEGF6, MELK, MEN1, MEP1A, MEPCE, METTL22, METTL2A, METTL4, MGAM, MGAT1, MGAT5B, MGME1, MIA2, MIA3, MICAL2, MIDEAS, MIEF2, MINAR1, MINDY1, MINK1, MLKL, MLST8, MMP14, MMP19, MMP27, MMP9, MMS19, MOB3C, MOCOS, MOCS3, MON1A, MORN4, MPHOSPH10, MPHOSPH8, MPND, MPP3, MPPED1, MPRIP, MRC2, MRGPRE, MRGPRX2, MROH6, MROH7, MRPL23, MRPL28, MRPL9, MRPS10, MRPS9, MS4A15, MS4A6A, MSANTD3, MST1, MST1R, MT4, MTCL1, MTG2, MTHFD1, MTOR, MTRF1L, MTRR, MUC16, MUC2, MUC20, MUC4, MUC5B, MVD, MYBPC2, MYH13, MYH14, MYH3, MYH7B, MYH9, MYLK2, MYMK, MYO18A, MYO18B, MYO1C, MYO9B, MYOM2, MYOM3, MYOZ3, MYPN, MYRF, MYRIP, MYT1L, N4BP3, NAA38, NAA60, NACAD, NAGLU, NAGPA, NAP1L5, NAPRT, NARF, NASP, NAT2, NAV2, NAV3, NAXE, NCAN, NCAPD2, NCOR2, NCR1, NDEL1, NDUFA11, NEB, NECTIN1, NEFM, NEO1, NEUROG2, NFATC1, NFKB2, NHERF4, NIBAN1, NIBAN3, NID2, NIPAL4, NISCH, NKTR, NKX2-8, NLGN1, NLRC4, NLRC5, NLRP12, NLRP2, NLRP3, NLRP4, NLRP6, NLRP7, NLRP8, NLRP9, NLRX1, NMRAL1, NMT1, NMUR2, NOA1, NOC2L, NOD1, NOD2, NODAL, NOLC1, NOP14, NOP53, NOP56, NOS2, NOTCH3, NPC1, NPC1L1, NPHS2, NPSR1, NPTX1, NPY, NQO2, NR1H3, NR1I2, NRCAM, NRK, NRP2, NSD1, NSD2, NTMT2, NTRK1, NTRK2, NUAK2, NUB1, NUMA1, NUP153, NUP155, NUP214, NUP43, OAF, OAS1, OAS3, OASL, OBSCN, OBSL1, OCA2, ODF1, ODF2, OGFOD2, OGFOD3, ONECUT2, OPN1LW, OPRD1, OPRK1, OPTN, OR10A6, OR10G3, OR10S1, OR10X1, OR11L1, OR13G1, OR13H1, OR14A16, OR1B1, OR1C1, OR1I1, OR1L8, OR1M1, OR1N1, OR1N2, OR2AE1, OR2B11, OR2C1, OR2D2, OR2K2, OR2Y1, OR4A5, OR4C11, OR4C16, OR4K1, OR4K2, OR4X1, OR51B2, OR51B5, OR51F1, OR51I1, OR51V1, OR52B4, OR52E2, OR52R1, OR56A4, OR5AS1, OR5B17, OR5B2, OR5B3, OR5F1, OR5H14, OR5I1, OR5M10, OR5M3, OR5T1, OR5T2, OR5W2, OR6C70, OR6K6, OR6N1, OR6P1, OR6S1, OR6Y1, OR7A17, OR7G1, OR7G3, OR8B4, OR8D1, OR8U3, ORAI1, OSBPL11, OSCAR, OTOP3, OTUD6B, OVGP1, OXER1, P2RX2, P2RY13, P2RY2, PADI4, PAG1, PAIP2B, PALMD, PAPLN, PAQR9, PARP4, PARVA, PARVG, PASD1, PASK, PATL2, PAX2, PAXIP1, PBXIP1, PCARE, PCDH1, PCDH12, PCDHAC1, PCDHB10, PCDHB16, PCDHB4, PCDHB6, PCDHB8, PCDHGA1, PCDHGA8, PCDHGB1, PCDHGB4, PCDHGC3, PCDHGC4, PCNT, PCNX1, PCNX3, PCSK6, PCSK7, PCSK9, PCTP, PDE6A, PDE6C, PDE9A, PDIA2, PDK2, PDLIM2, PDLIM7, PDZD2, PDZRN4, PEAR1, PELO, PEMT, PEX10, PEX11G, PFKP, PGAM5, PGAP4, PGLYRP2, PGM5, PHACTR4, PHETA2, PHKG1, PHRF1, PHYHIP, PI4KB, PIEZO1, PIEZO2, PIGC, PIGF, PIGZ, PIH1D1, PIK3CG, PIK3R2, PIKFYVE, PILRB, PITPNM1, PITRM1, PKD1, PKD1L2, PKMYT1, PKNOX1, PLA2G4D, PLA2G6, PLAGL1, PLAT, PLCB3, PLCD3, PLEC, PLEKHA5, PLEKHH1, PLIN1, PLIN3, PLIN4, PLOD2, PLSCR3, PLXNA1, PLXNB1, PLXNB2, PLXNB3, PLXNC1, PLXND1, PML, PNLIPRP3, PNMA8A, PNO1, PNPLA2, PNPLA5, PNPLA7, PODN, POLD1, POLE, POLH, POLQ, POLR2E, POLR3B, POM121L12, POR, POU6F2, PPFIA3, PPFIA4, PPHLN1, PPL, PPM1M, PPP1R14B, PPP1R21, PPP1R26, PPP1R36, PPP1R3A, PPP1R3G, PPP6R2, PPRC1, PRAME, PRF1, PRG2, PRICKLE2, PRICKLE4, PRIMA1, PRKAR1B, PRKCB, PRMT2IP, PRNP, PRODH, PROKR2, PROZ, PRPF8, PRPH2, PRR30, PRR5L, PRRC2B, PRRG3, PRRT2, PRSS38, PRSS57, PRUNE2, PRX, PSAPL1, PSCA, PSEN2, PSMA4, PSMC6, PSMD13, PSMD5, PSMD8, PSPH, PTCH2, PTGES2, PTH2R, PTK2B, PTPN12, PTPN23, PTPN5, PTPRF, PTPRN2, PTPRS, PTX4, PUDP, PUM1, PVRIG, PWWP2B, PXDNL, PXYLP1, PYCR3, PYY, QSOX2, R3HCC1, R3HCC1L, RAB11FIP3, RAB38, RABEP1, RABL6, RAD50, RADIL, RAI1, RAPGEF3, RASA3, RASGRF2, RASL12, RASSF1, RASSF7, RAVER1, RBBP6, RBM19, RBM27, RBM33, RBM34, RBM43, RBM47, RBMS2, RBMXL3, RCBTB1, RECK, RECQL5, REM1, REP15, RERE, RESF1, REST, RFWD3, RFX5, RFX8, RGL3, RGMA, RGS3, RHBDF2, RHO, RHOD, RIC8A, RIN3, RIPK4, RIPOR3, RIT1, RMI1, RNASET2, RNF123, RNF213, RNF40, RNH1, ROBO3, ROR2, RP1L1, RPGRIP1, RPH3AL, RPP38, RPS16, RPS2, RPS20, RPS25, RPS4X, RPS5, RPS6, RPS6KA1, RPS6KA2, RPS6KC1, RPTOR, RRAS, RREB1, RRM1, RRP12, RRP7A, RSF1, RTL1, RTL4, RTL5, RTL8B, RTP2, RTP4, RUFY4, RUSC2, RUVBL2, RYR3, S100Z, SACK1H, SACS, SALL2, SALL4, SAMD15, SARDH, SARM1, SART1, SAXO4, SAXO5, SBK2, SBNO2, SCAI, SCAMP4, SCAP, SCARF1, SCN10A, SCN5A, SCNN1B, SCRIB, SCRN2, SCUBE2, SDCCAG8, SDHA, SDK1, SDK2, SDR39U1, SEC14L4, SEC14L5, SEC14L6, SEC16A, SEMA4B, SEMA6C, SEMA7A, SENP5, SERPINA4, SERPINA7, SERPINB2, SERPINB7, SERPINB8, SERPINB9, SERPINF1, SERPING1, SERTAD3, SFI1, SFRP2, SH2B1, SH2D2A, SH2D7, SH3BP2, SH3BP4, SH3RF2, SH3TC1, SH3TC2, SHD, SHISAL1, SHMT1, SHROOM3, SIGIRR, SIGLEC11, SIGLEC16, SIM2, SIRAL2, SIRT7, SIX5, SIX6, SKIL, SLC12A5, SLC12A8, SLC13A3, SLC13A4, SLC15A3, SLC15A4, SLC16A13, SLC16A3, SLC18A3, SLC19A1, SLC1A7, SLC22A12, SLC22A16, SLC22A7, SLC25A10, SLC25A19, SLC27A2, SLC27A4, SLC28A1, SLC2A4, SLC2A4RG, SLC34A1, SLC35C1, SLC35G2, SLC35G6, SLC38A12, SLC38A2, SLC38A8, SLC39A13, SLC39A4, SLC41A3, SLC45A4, SLC4A3, SLC52A1, SLC52A3, SLC5A11, SLC5A6, SLC7A10, SLC7A6OS, SLC7A7, SLCO1C1, SLCO2A1, SLCO2B1, SLCO4A1, SLCO5A1, SLF2, SLFN12L, SLIT2, SLIT3, SLK, SMARCA4, SMARCA5, SMARCAD1, SMC4, SMCR8, SMG6, SMG8, SMOX, SMR3B, SMTNL1, SMTNL2, SMYD4, SNAP47, SNAPC4, SNED1, SNN, SNX19, SNX8, SOCS5, SOCS6, SOHLH1, SOX21, SP2, SPAG1, SPANXN1, SPATA2, SPATA20, SPATA3, SPATA33, SPATC1, SPECC1, SPECC1L, SPESP1, SPG7, SPMIP8, SPTA1, SPTAN1, SPTB, SPTBN4, SPTBN5, SQSTM1, SRA1, SRPK1, SRRM2, SSC5D, SSH1, SSTR5, ST6GAL2, ST8SIA4, STAB1, STAP2, STARD13, STK10, STK17A, STK31, STK33, STXBP2, SUGP1, SUMF1, SUPT5H, SUPT6H, SUPT7L, SV2C, SVEP1, SVIL, SWAP70, SYN2, SYNE1, SYNE2, SYNE3, SYNE4, SYNGR4, SYNM, SYT15, SYT3, SYT8, SYTL1, TACC2, TACC3, TAF1B, TAF1C, TAF3, TAF4B, TAGLN, TAL1, TAMM41, TANC1, TAOK1, TAS1R1, TAS1R2, TAS2R38, TAS2R42, TASL, TASOR, TASOR2, TBC1D1, TBC1D25, TBCD, TBL3, TBX4, TCF20, TCF4, TECPR2, TECR, TECTA, TEDC1, TEKT3, TEKTIP1, TENM2, TENT5B, TENT5D, TES, TET1, TEX55, TFAP4, TFB1M, TFEB, TFIP11, TFR2, TGFBRAP1, TGM5, TGM6, TGS1, THAP10, THAP4, THEMIS2, THRAP3, THSD7B, THUMPD3, TIAM2, TIGD1, TIGD2, TIMELESS, TIRAP, TJAP1, TJP2, TJP3, TK1, TKFC, TLE5, TLN2, TLR3, TLR8, TLR9, TMA16, TMC3, TMC4, TMC6, TMC8, TMCO4, TMED2, TMED4, TMEM108, TMEM128, TMEM132A, TMEM132D, TMEM143, TMEM177, TMEM198, TMEM201, TMEM25, TMEM270, TMEM35B, TMEM44, TMEM51, TMEM61, TMEM9, TMIGD2, TMPRSS5, TMPRSS6, TMUB2, TNFRSF10D, TNFRSF11A, TNFRSF13B, TNFRSF17, TNFRSF1A, TNFRSF1B, TNFSF12, TNFSF14, TNFSF15, TNIP2, TNK1, TNKS, TNRC18, TOB1, TOP1MT, TOR3A, TP53, TP53BP1, TP73, TPCN2, TPD52L3, TPO, TPPP, TRAFD1, TRAPPC12, TRAPPC9, TRARG1, TREX1, TRIM22, TRIM34, TRIM51, TRIM66, TRIM69, TRIM72, TRIO, TRIOBP, TRIP10, TRIT1, TRMO, TRNAU1AP, TRPM3, TSC2, TSC22D1, TSEN15, TSHZ1, TSPAN32, TSSC4, TTC3, TTC39A, TTF2, TTI2, TTLL1, TTLL3, TTLL4, TTLL8, TTLL9, TTN, TTYH2, TUBGCP3, TUBGCP6, TULP2, TUSC1, TXNDC11, TXNDC15, TXNDC2, TXNRD2, TYK2, TYW2, UAP1L1, UBQLN3, UBR4, UBXN6, UCK1, UCMA, UCN3, UCP2, UHRF1, ULK2, ULK4, UMODL1, UNC13A, UNKL, UPK3A, URB1, URGCP, USE1, USH1G, USHBP1, USO1, USP10, USP17L2, USP2, USP20, USP29, USP31, USP40, USP44, USP45, USP48, USP49, USP53, UVSSA, VAC14, VASH2, VCAN, VCF1, VEZT, VMA12, VNN1, VPREB1, VPS18, VPS50, VPS53, VPS9D1, VWA3B, VWF, WDFY4, WDR1, WDR13, WDR25, WDR36, WDR38, WDR43, WDR62, WDR73, WDR87, WDR91, WDR93, WHRN, WIPF1, WNK1, WNK2, WRAP73, WWC1, WWP2, XIRP1, XIRP2, XPC, XPO1, XRCC1, XYLT2, YIF1B, ZACN, ZAN, ZAR1L, ZBED11, ZBED4, ZBTB38, ZBTB40, ZBTB46, ZBTB49, ZBTB7B, ZC3H15, ZC3HAV1, ZCCHC14, ZEB1, ZFAND5, ZFHX3, ZFP41, ZFP62, ZFP90, ZFP91, ZFPM1, ZFYVE16, ZFYVE26, ZFYVE28, ZHX2, ZMYM1, ZMYM5, ZNF10, ZNF100, ZNF107, ZNF138, ZNF141, ZNF142, ZNF143, ZNF16, ZNF180, ZNF181, ZNF185, ZNF195, ZNF205, ZNF208, ZNF214, ZNF215, ZNF227, ZNF229, ZNF239, ZNF280A, ZNF302, ZNF319, ZNF324, ZNF354C, ZNF358, ZNF382, ZNF384, ZNF407, ZNF41, ZNF419, ZNF423, ZNF454, ZNF469, ZNF480, ZNF487, ZNF497, ZNF507, ZNF512B, ZNF530, ZNF532, ZNF534, ZNF536, ZNF543, ZNF567, ZNF568, ZNF57, ZNF574, ZNF579, ZNF597, ZNF598, ZNF606, ZNF607, ZNF608, ZNF623, ZNF639, ZNF667, ZNF668, ZNF671, ZNF681, ZNF687, ZNF695, ZNF7, ZNF701, ZNF71, ZNF713, ZNF716, ZNF724, ZNF737, ZNF74, ZNF777, ZNF778, ZNF804A, ZNF830, ZNF831, ZNF835, ZNF860, ZNF862, ZNF880, ZNF92, ZNHIT2, ZNRF4, ZSCAN5C, ZXDC, ZZEF1
Column: pone.0101412.s007.xls-Thyroid-Unnamed_3
Caption: at a depth of 20 reads per SNV (all these SNVs are supplied in **file S1**)  Tables containing all tissue-specific SNVs from individual C.(XLS)  Click here for additional data file

Paper: PMC4077829 (part 15 of 15)
